Paper: PMC6585150
Source: Rummagene, which extracts columns of genes from supplementary tables. Genes are given as human symbols even where the study used another organism, and not in the table's order.

Column: baz063.nxml--Gene_ID
Caption: up-regulated, which was consistent with the results of related papers. Details are shown in **Table 6**  Discovery of common regulation direction in significant differenceC3ASPHSMARCA5ZKSCAN1FNDC3BSOX5HP
Genes (7): C3, SMARCA5, SOX5, HP, FNDC3B, ZKSCAN1, ASPH
